Paper: PMC6274606
Gene lists read by software from the paper's tables and supplementary files (Rummagene). Names were converted to human gene symbols, whatever the organism studied; row order is not kept.

Column: 41380_2018_Article_68.nxml--Gene_symbol
Caption: appeared in at least two lists. Forty of them have a weighted ranking score ≥**2**  Top 40 ranked genesECM1EEF1A2EHMT1GAD2GDI1GRID1GRNGSK3AHSF1LAMA2MAPK15MMENFKB1NPY1ROSMRPNOCRBFOX1SPASTSYN1WDR62
Genes (20): ACHE, ALDH5A1, ALK, AVPR1A, CACNB3, CADM1, CHMP2B, CRHR1, DNAJB5, EN2, ERBB4, FGF14, GRIA3, HDAC4, KCNJ18, LRRC7, MAOA, MECP2, PRNP, SERPINI1

Column: 41380_2018_Article_68.nxml--Gene_symbol_1
Caption: appeared in at least two lists. Forty of them have a weighted ranking score ≥**2**  Top 40 ranked genesECM1EEF1A2EHMT1GAD2GDI1GRID1GRNGSK3AHSF1LAMA2MAPK15MMENFKB1NPY1ROSMRPNOCRBFOX1SPASTSYN1WDR62
Genes (20): ECM1, EEF1A2, EHMT1, GAD2, GDI1, GRID1, GRN, GSK3A, HSF1, LAMA2, MAPK15, MME, NFKB1, NPY1R, OSMR, PNOC, RBFOX1, SPAST, SYN1, WDR62

Column: 41380_2018_68_MOESM3_ESM.doc-0-Closest_gene
Caption: We updated previous reported GWAS genes for aggression [11] with studies published until August **2**  Supplementary Table 2
Genes (93): AREG, BABAM1, BCL2, BCL2L15, BIK, BMP2, BMP4, BNC2, BTNL2, CABLES2, CCDC170, CCDC34, CD86, CDKAL1, CFB, CHMP4C, COLEC10, CPED1, CSTF2T, CUBN, CXCR5, CYBC1, DHODH, DIP2B, EHBP1, ERAP1, F11, F2, F5, FAM3C, FGG, FLI1, FOXL1, FUBP3, GALNT3, GPX6, GREM1, HAPSTR1, HLA-DRA, HNF1B, HOXD3, IER3, ITPR2, KCNU1, KLHL42, KLK3, LIN7C, LPP, LSP1, LY86, MAGI2, MAGI3, MEPE, MICA, MLLT10, MPP7, MSMB, MYEOV, NAALADL2, NCR3, NSF, POLD3, PPIC, PPP6R3, PRKCI, PROCR, PTPN22, QRFPR, RAD21, RASA1, RIN3, RSPO1, SGSM3, SKAP1, SLC22A3, SLC25A28, SLC44A2, SMAD7, SYNPO2, TAP2, TERT, TET2, TIPARP, TMEM184B, TNFRSF11A, TNFSF11, TRIM31, TSPAN15, VGLL3, WNT16, WNT4, ZFPM2, ZNF365

Column: 41380_2018_68_MOESM5_ESM.xls-Sheet1-Genes
Caption: implicated in aggression phenotypes in human single-gene disorders cataloged in OMIM (N = 85) [1**4**]  Supplementary Table 4
Genes (1682): ABAT, ABCA13, ABCB4, ABHD14B, ABHD5, ABTB3, ACACA, ACADL, ACADM, ACBD3, ACER3, ACHE, ACSM2B, ACTA2, ACTN4, ADAM12, ADAM33, ADAMTS1, ADAMTS15, ADAMTS5, ADAMTSL3, ADAP1, ADAT2, ADCK2, ADCY3, ADCY9, ADCYAP1, ADCYAP1R1, ADD2, ADGRA2, ADGRL1, ADGRL2, ADHFE1, ADORA1, ADORA2A, ADORA2B, ADPRH, ADPRM, ADRA2B, ADRA2C, AFMID, AGBL1, AGL, AGPAT4, AGPS, AIMP1, AK3, AKNAD1, AKR1B1, ALAS1, ALAS2, ALCAM, ALDH1L1, ALDH2, ALDH5A1, ALDOA, ALG11, ALK, ALKAL2, ALOX5AP, ALX3, ALX4, AMN1, AMOTL2, AMZ1, AMZ2, ANAPC2, ANGEL1, ANK3, ANKFN1, ANKLE2, ANKMY2, ANKRD1, ANKRD10, ANKRD17, ANKRD24, ANKRD34C, ANLN, ANO2, ANTXR1, ANTXR2, ANXA5, ANXA6, ANXA9, AP1B1, AP1S2, AP1S3, APBA1, APBA2, APBB1, APBB2, APBB3, APH1A, APLP2, APP, APPBP2, ARC, ARF5, ARFGEF2, ARHGAP12, ARHGAP24, ARHGAP25, ARHGAP42, ARHGEF11, ARHGEF3, ARHGEF4, ARHGEF7, ARK2C, ARL5B, ARL6IP1, ARLN, ARMC5, ARMCX3, ARPC2, ARPC5L, ARPP19, ARRB2, ARRDC3, ASAH2, ASAH2B, ASCC1, ASCC2, ASF1A, ASIC2, ASIC3, ASPA, ASPNAT, ASXL1, ATF6B, ATG13, ATM, ATN1, ATP11A, ATP13A2, ATP1A1, ATP1A3, ATP1B2, ATP2B4, ATP5IF1, ATP5MC2, ATP6V0A1, ATP6V0C, ATXN7L3, ATXN7L3B, AVPR1A, AVPR1B, B2M, B3GAT1, B4GALNT1, BAK1, BARD1, BATF, BATF3, BAZ2B, BCAN, BCAT1, BCL2L1, BCL9L, BDNF, BEGAIN, BEST1, BICC1, BIN1, BKGD, BLVRB, BOLA3, BPIFB1, BRCC3, BRD7, BRD9, BRINP1, BSCL2, BTBD1, BTC, BTG2, BTG3, BTNL9, C12orf71, C16orf78, C1QB, C1orf53, C1orf87, C2, C2orf68, C5orf22, C8orf76, C9orf43, CACNA1B, CACNA1E, CACNA2D1, CACNB2, CACNB3, CACNB4, CACUL1, CADM1, CALR, CAMK1, CAMK2A, CAMK2D, CAMKV, CAMTA1, CAND1, CAPRIN1, CAPZA3, CARD9, CASK, CASP9, CASS4, CBLN1, CBX5, CBY1, CBY2, CCDC122, CCDC13, CCDC166, CCDC171, CCDC184, CCDC197, CCDC28B, CCDC61, CCDC62, CCL25, CCNB1IP1, CCND1, CCNG2, CD14, CD200R1L, CD38, CD55, CD58, CDC14A, CDC14B, CDC42BPB, CDCA8, CDH13, CDH17, CDH4, CDH6, CDH8, CDK14, CDK16, CDK17, CDK2, CDK4, CDK5R1, CDKN1A, CDYL2, CEBPZOS, CENPC, CENPK, CENPT, CENPW, CEP152, CERS1, CFAP221, CFAP36, CFAP65, CFAP68, CHCHD10, CHD3, CHD5, CHGA, CHMP2B, CHMP4B, CHST10, CHST12, CHSY3, CIMIP6, CIPC, CISD2, CIT, CKLF, CLCN3, CLDN10, CLIC4, CLSTN2, CLTA, CLTB, CNEP1R1, CNGA2, CNMD, CNR1, CNTFR, CNTN4, CNTNAP2, COA5, COL13A1, COL24A1, COL4A1, COL9A1, COPS7A, COPS7B, COQ10B, COQ2, CORO1B, COX19, COX4I2, COX5B, CPA2, CPLX1, CPNE6, CPNE9, CPOX, CPSF4, CPSF4L, CRHBP, CRHR1, CRHR2, CRIM1, CRISPLD1, CROCC, CRTC1, CRY2, CRYBG2, CSE1L, CSMD1, CSNK1A1L, CSNK1G2, CSPG5, CSRP2, CTAGE1, CTAGE15, CTAGE4, CTAGE6, CTAGE8, CTAGE9, CTBP1, CTBP2, CTDSP1, CTNNB1, CTNND2, CTXN1, CUL4B, CWC22, CXorf38, CYB5D2, CYB5R4, CYFIP1, CYFIP2, CYP19A1, CYP4F12, CYP4X1, CYP51A1, CYRIB, CYYR1, DACT2, DBH, DBNDD1, DCAF13, DCAKD, DCN, DCX, DDX19A, DDX27, DDX3X, DDX3Y, DEAF1, DECR1, DENND1A, DENND2B, DENND2D, DENND5B, DENND6A, DEPP1, DGKE, DGKG, DHFR, DHFR2, DHX33, DHX58, DIMT1, DISC1, DLEU7, DLG1, DLGAP3, DLX6, DMPK, DNAH14, DNAJB1, DNAJB12, DNAJB2, DNAJB5, DNAJC15, DNAJC5, DNAJC5B, DOCK1, DOCK3, DORIP1, DPAGT1, DPH6, DPH7, DPM2, DPP10, DPP4, DPP7, DPP8, DPY19L4, DRC8, DRD2, DROSHA, DTL, DUSP1, DUSP18, DUSP26, DUSP7, DYNC1H1, DYRK1A, ECI2, ECM1, EDEM2, EDEM3, EEF1A2, EEF2, EFCAB10, EFHD2, EFNA1, EFTUD2, EGR3, EHBP1L1, EHMT1, EHMT2, EI24, EID2, EIF2S3, EIF3D, EIF4A1, EIF4E2, ELMOD1, ELOVL5, ELOVL6, ELP4, ELP6, EMC10, EMC8, EN2, ENC1, ENO1, ENPEP, ENTPD1, ENTPD5, ENTREP2, EPB41L2, EPHX1, EPN1, EPN2, EPS15, ERBB2, ERBB4, ERG, ERLIN1, ERP29, ESCO1, ESR1, ESR2, ESRRG, ESS2, ETAA1, ETV3, ETV3L, ETV5, EVA1B, EVC2, EXOC1, EXOC2, EXOC6, EYA1, EYA2, EZR, F2R, FAH, FAM13C, FAM168B, FAM181B, FAM216B, FANCE, FASTKD4, FBN1, FBXL3, FBXL5, FBXL6, FBXO10, FECH, FEM1C, FERMT3, FEV, FGF14, FGF7, FGFBP1, FGFR1, FHAD1, FHIP1B, FHIP2A, FHIT, FHL5, FIG4, FILIP1L, FIZ1, FKBP11, FKBP14, FKBP4, FKBP5, FLRT1, FLRT2, FMN1, FMN2, FMO2, FMR1, FNDC10, FNDC3B, FNTB, FOCAD, FOXK2, FOXP1, FOXP2, FOXQ1, FOXS1, FRMD5, FRMD6, FRMD8, FRRS1L, FRZB, FSTL4, FSTL5, FTO, FTSJ1, FURIN, FUS, FUT2, FXYD5, FYN, FZD2, GABARAP, GABBR1, GABRG1, GAD2, GAL3ST1, GAL3ST4, GALC, GALNT13, GALNT2, GAN, GANC, GATAD1, GATB, GATC, GBA3, GCA, GCN1, GDAP1, GDF1, GDI1, GDNF, GFM2, GFPT2, GGA2, GGT7, GHRH, GIPC1, GJA1, GJB1, GJB2, GLCCI1, GLDC, GLIS1, GLO1, GLRA2, GLRA3, GLRX3, GMNN, GMPPB, GNAI2, GNAO1, GNAS, GNG7, GNG8, GNL3L, GNPDA1, GNPDA2, GNPTG, GNS, GOLGA7B, GPATCH1, GPC1, GPC2, GPC5, GPKOW, GPM6A, GPR137C, GPR22, GPRC5B, GPRIN1, GPT, GPX2, GRIA1, GRIA3, GRID1, GRIK5, GRIN1, GRIN2D, GRK2, GRK3, GRN, GSK3A, GSR, GSTP1, GTF2A1, GTF3C1, GTF3C5, GTPBP4, GYS1, H2AC8, H3-3A, HACD4, HBA1, HBA2, HBB, HBD, HCFC1, HDAC3, HDAC4, HECA, HERC2, HERC4, HERPUD2, HES5, HEXIM1, HEXIM2, HGF, HHATL, HIBCH, HIPK3, HK1, HLA-A, HLA-B, HLA-C, HLA-DMA, HLA-DMB, HLA-E, HLA-F, HLA-G, HLTF, HLX, HMGA2, HMOX2, HMX3, HNRNPAB, HNRNPF, HOMER1, HOMEZ, HPCAL1, HPDL, HPS3, HRAS, HS3ST3A1, HSD17B10, HSDL1, HSF1, HSPA13, HSPA9, HSPE1, HTR1B, HTR7, HTRA3, HTT, HYOU1, IARS1, ICAM5, IDS, IFRD1, IFT74, IGF1, IGF1R, IGF2, IKBKG, IL13RA2, IL17RA, IL6ST, ILDR2, ILK, ILKAP, IMMP1L, IMMT, INA, INAFM1, INMT, INPP4A, INPP4B, INPP5B, INPP5E, INPP5F, INSIG1, INSYN1, INTS10, INTS14, INTS8, IPCEF1, IQCF3, IREB2, ISM1, IST1, ITCH, ITK, ITPK1, IVD, IYD, JAZF1, JUN, KAZN, KCNAB2, KCNC2, KCNC4, KCND1, KCNG1, KCNJ10, KCNJ3, KCNJ6, KCNK1, KCNMA1, KCNN3, KCNQ1, KCNQ4, KCNT1, KDM4C, KDM5C, KIAA0753, KIF11, KIF2A, KIRREL3, KIT, KIZ, KLHL1, KLHL22, KLHL33, KLRG1, KPNA5, KRT73, KRTAP11-1, KSR2, LAMA2, LAMA3, LAMB2, LAMB3, LAMTOR1, LARP1, LARP7, LCA5, LDAF1, LDB2, LDB3, LEPR, LGALS9, LGALS9B, LGALS9C, LGI2, LGR4, LHCGR, LIG1, LIN28B, LIN54, LIPA, LMAN2L, LMBR1L, LMTK2, LNP1, LNX2, LONP2, LRATD2, LRCH1, LRP11, LRP12, LRP2, LRRC32, LRRC4C, LRRC57, LRRC7, LRRC8A, LRRC8D, LRRIQ3, LRWD1, LSAMP, LSM14A, LXN, LY86, LYRM2, LYZL6, MACROD1, MACROD2, MAF, MALL, MAN1B1, MAN2A1, MANBA, MAOA, MAP10, MAP1LC3A, MAP1LC3B2, MAP3K1, MAP3K2, MAP3K5, MAP3K9, MAP4, MAP4K2, MAP6, MAP7, MAPK3, MAPK7, MAPK8, MAPK8IP1, MAPK8IP2, MAPK8IP3, MAPRE2, MAPT, MARCHF10, MARCHF8, MARCKS, MARK2, MATN2, MAZ, MBD3, MBD5, MBIP, MBNL2, MBOAT1, MC5R, MCFD2, MCHR1, MCPH1, MCU, MECOM, MECP2, MED12, MED21, MED25, MED8, MEDAG, MEGF11, MEGF6, MEGF8, METTL13, METTL8, METTL9, MFF, MFN2, MFNG, MFSD6, MFSD8, MGAT1, MGAT5B, MIA2, MICAL2, MID2, MIMS2, MINDY3, MIS12, MISO1, MITF, MLF1, MLLT10, MLN, MMAB, MME, MOB3B, MORN2, MOSMO, MPDZ, MPPED1, MPZL2, MRAS, MRC1, MRPL19, MRPL38, MTDH, MTRR, MTX3, MYCN, MYEF2, MYH10, MYLK2, MYRIP, MYSM1, NAAA, NAB2, NACC1, NACC2, NAGLU, NAGS, NALF1, NAMPT, NARF, NCAM1, NDRG4, NDST1, NDUFAF8, NDUFB11, NECTIN1, NEK11, NEK3, NELFA, NELFE, NEMP1, NEO1, NEURL4, NEUROD1, NFATC4, NFE2L2, NFKB1, NFKBIB, NFKBID, NGLY1, NGRN, NINJ2, NIPBL, NLGN1, NLGN2, NLRX1, NME5, NMNAT1, NMRAL1, NMRK1, NNAT, NOP14, NOP53, NOS1, NPAS4, NPTXR, NPY1R, NR1D1, NR2E1, NR5A1, NRG1, NRP1, NRSN1, NRXN1, NSDHL, NSF, NSUN2, NUCKS1, NUDCD1, NUDT1, NUDT10, NUDT11, NUDT15, NUDT19, NUP160, NUP35, NUPR1, OCIAD1, OCIAD2, OFD1, OLFM1, ONECUT1, ONECUT3, OR14J1, OR2AG2, OR2B3, OR2J2, OR2J3, OR2W1, OSBP, OSBPL11, OSBPL8, OSMR, OTUB2, OTUD7A, OVGP1, OXT, OXTR, P3H4, PACRG, PACS1, PAFAH1B3, PAFAH2, PAH, PAK1, PAK3, PAK4, PAK5, PAK6, PAMR1, PAPSS1, PARD6G, PARK7, PARM1, PARVA, PATJ, PBX2, PCBP4, PCDH19, PCDH20, PCDH7, PCDHB11, PCDHB12, PCDHB14, PCF11, PCNX1, PCNX3, PCSK2, PCSK5, PDCD4, PDCD6IP, PDCL3, PDE1C, PDE2A, PDE4B, PDE4D, PDGFA, PDK1, PDK4, PDLIM4, PDSS2, PEG3, PELI2, PENK, PEX1, PEX14, PEX5L, PFAS, PFDN1, PFDN2, PFKL, PFKM, PGBD5, PGCKA1, PGS1, PHACTR3, PHKG2, PHLPP1, PHYH, PHYHD1, PI4KA, PI4KB, PIAS3, PIEZO2, PIK3R1, PIK3R2, PIP4K2B, PITPNM3, PITRM1, PJA2, PKDREJ, PKIB, PLA2G10, PLA2G2D, PLA2G6, PLAAT3, PLAT, PLB1, PLCH2, PLD6, PLEK, PLEKHA8, PLEKHB1, PLOD2, PLXDC1, PLXNB3, PLXNC1, PMAIP1, PMCH, PMEPA1, PMM1, PMPCB, PNLIP, PNLIPRP1, PNOC, PNRC2, POC1A, PODXL, POLR2A, POLR2C, POLR3D, POLR3H, POR, POT1, PPARA, PPP1R13B, PPP1R14C, PPP1R16B, PPP1R21, PPP1R26, PPP1R37, PPP1R3C, PPP1R42, PPP1R9A, PPP2R1A, PPP2R2B, PPP2R2C, PPT2, PRDM15, PRDM16, PRELID3A, PRICKLE1, PRKAA2, PRKACA, PRKCG, PRKCZ, PRKN, PRM1, PRNP, PROM1, PRPF8, PRSS2, PRXL2A, PSAP, PSD3, PSMC5, PSMD11, PSMD14, PSMD7, PSME1, PSME4, PSMG4, PTGDR, PTGER1, PTGER4, PTGR3, PTGS2, PTH1R, PTMS, PTPN2, PTPN23, PTPRS, PUS7, PUS7L, PYGB, PYGL, RAB11B, RAB11FIP5, RAB31, RAB3A, RAB3GAP2, RAB3IL1, RAB6A, RAB6C, RABEP2, RABGAP1L, RABGEF1, RAI1, RANBP9, RAPGEF2, RAPGEF4, RARB, RARRES1, RASGEF1C, RASSF3, RB1, RBFA, RBFOX1, RBFOX3, RBIS, RBM10, RBM45, RBMS3, RCBTB2, RCN1, RDH13, RDH14, RECK, REEP1, REEP2, RELB, REPIN1, RET, RGMB, RGS17, RGS19, RHBDD3, RHBDF1, RHBDL1, RHBDL3, RHNO1, RHOBTB3, RICTOR, RIDA, RIMBP2, RIOK3, RIOX1, RIPK1, RIPOR1, RIPOR2, RLIG1, RNASE2, RNASE3, RNF121, RNF139, RNF145, RNF181, RNF207, RNF216, RNF43, RNF5, RNPEP, ROBO1, ROPN1L, RPH3A, RPL13A, RPL18A, RPL26, RPL28, RPL29, RPL36AL, RPL5, RPLP2, RPRD1A, RPRD1B, RPS14, RPS6KA3, RPS9, RPTN, RREB1, RRP15, RSPO1, RSRC1, RTCA, RTEL1, RTF1, RUNX1T1, RWDD3, RYR3, S100A13, S100A5, S1PR1, SAMD9, SARAF, SASH1, SAT2, SATB2, SAXO1, SBK1, SBSN, SBSPON, SCAF1, SCAMP2, SCARA5, SCD, SCN2A, SCN3B, SCNM1, SCNN1G, SCP2D1, SCYL2, SDC1, SDC4, SDCBP, SDCCAG8, SDF2L1, SEC31A, SEC61B, SEL1L3, SELENOH, SELPLG, SEMA3A, SEMA4B, SEMA6B, SEPTIN4, SERBP1, SERINC2, SERPINA3, SERPINB6, SERPINB9, SERPINH1, SERPINI1, SETMAR, SF1, SF3A1, SFT2D2, SGTA, SH2D4A, SH3GL2, SH3GLB1, SHANK1, SHC4, SHE, SHISA4, SHOC2, SHTN1, SIAH1, SIRPA, SIRPB1, SIRPG, SIRT6, SLAIN2, SLC12A6, SLC13A3, SLC15A2, SLC15A4, SLC16A7, SLC17A8, SLC1A2, SLC20A2, SLC22A2, SLC24A2, SLC25A12, SLC25A23, SLC25A42, SLC25A48, SLC30A9, SLC35F1, SLC35G1, SLC39A6, SLC41A2, SLC44A2, SLC48A1, SLC4A8, SLC52A2, SLC5A6, SLC6A1, SLC6A17, SLC6A3, SLC6A4, SLC6A7, SLC6A8, SLC7A14, SLC7A6OS, SLFN11, SLFN13, SMAD1, SMAD6, SMARCA2, SMARCD2, SMCR8, SMOX, SMS, SMYD1, SNAP25, SNAP91, SNAPC3, SND1, SNX1, SNX29, SNX7, SNX9, SOCS2, SORT1, SOX17, SOX5, SP100, SPAG6, SPARC, SPAST, SPATA24, SPATA31E1, SPATA7, SPIN4, SPINK2, SPIRE1, SPMIP8, SPON1, SPOP, SPPL2B, SPR, SPRED2, SPTAN1, SPTBN2, SRD5A1, SREK1IP1, SRGAP3, SRP9, SRPK2, SS18L1, SS18L2, SSBP1, SSBP2, SSPN, SST, ST3GAL5, ST6GAL2, ST7, ST8SIA2, STAMBP, STARD3, STARD7, STAT5B, STAU1, STIP1, STK32A, STK38L, STK39, STRADA, STRADB, STRN3, STUM, STX17, STX5, STXBP1, SUCO, SULF1, SUPT3H, SUPT5H, SVOPL, SYDE1, SYN1, SYP, SYT11, SYT14, SYT16, SYT17, SYT3, SYT5, SYT7, TAF1B, TAF2, TAF4B, TAFA1, TAFA4, TAGLN, TANK, TAP1, TARBP2, TARDBP, TAS2R1, TBC1D7, TBC1D8, TBC1D9B, TBCEL, TBKBP1, TBP, TBX1, TBX20, TBXT, TCEA1, TCEA2, TCF25, TCTN3, TDP2, TDRD10, TEAD1, TEX264, TFPI, TGFB1I1, TGFBR3, THAP11, THOP1, TIAM2, TIGAR, TIMP3, TIPE2, TLCD5, TLE6, TLN2, TLR1, TLR9, TMBIM6, TMCC2, TMCO1, TMEM119, TMEM121B, TMEM127, TMEM132B, TMEM132D, TMEM14B, TMEM14C, TMEM163, TMEM181, TMEM231, TMEM240, TMEM51, TMEM98, TMX3, TNFRSF1A, TNFRSF1B, TNIP1, TNS2, TOMM34, TOP3B, TOPORS, TOR1AIP1, TOR1AIP2, TOX, TP53, TP53I11, TPD52L1, TPH2, TPPP, TPX2, TRAF2, TRAF3, TRAK2, TRHDE, TRHR, TRIB1, TRIM11, TRIM27, TRIM3, TRIM36, TRIM40, TRIM46, TRIM48, TRNP1, TRPC6, TRPT1, TRPV2, TSC2, TSHR, TSPAN11, TST, TTC19, TTC27, TTC3, TTC7A, TTC7B, TTI2, TTLL12, TTYH1, TUBG1, TUSC3, TXNDC16, TXNRD1, UACA, UAP1L1, UBC, UBE2A, UBE2H, UBE2K, UBE2QL1, UBE2V2, UBE3B, UBE3D, UBR7, UBXN11, UCHL1, UCN2, UCP2, UFM1, UGGT2, UGT2B4, UNC119B, UNC13C, UNC5A, UNC5D, UNKL, UQCC2, UQCR10, UROC1, USB1, USF2, USH2A, USP22, USP24, USP31, USP42, USP9X, UTP14A, UTP14C, UTP6, VAMP2, VAT1, VCP, VEGFA, VGF, VN1R1, VPS13A, VPS13C, VPS29, VPS37A, VPS37B, VPS52, VRK1, VTI1A, WAC, WASL, WBP2, WDFY1, WDR13, WDR37, WDR43, WDR45, WDR59, WDR62, WFDC1, WFS1, WIPF3, WWP1, XIAP, XPR1, YAE1, ZAP70, ZBTB11, ZBTB16, ZBTB3, ZC2HC1C, ZCCHC14, ZCRB1, ZFP36L1, ZFTRAF1, ZFYVE21, ZHX1-C8orf76, ZIM2, ZMAT4, ZMIZ1, ZMYND11, ZNF100, ZNF107, ZNF117, ZNF138, ZNF141, ZNF160, ZNF195, ZNF2, ZNF212, ZNF235, ZNF251, ZNF253, ZNF254, ZNF257, ZNF273, ZNF275, ZNF277, ZNF3, ZNF311, ZNF324, ZNF324B, ZNF347, ZNF35, ZNF383, ZNF385B, ZNF385D, ZNF397, ZNF429, ZNF43, ZNF430, ZNF431, ZNF454, ZNF462, ZNF479, ZNF48, ZNF486, ZNF492, ZNF493, ZNF506, ZNF511, ZNF513, ZNF521, ZNF583, ZNF593, ZNF595, ZNF626, ZNF628, ZNF652, ZNF653, ZNF66, ZNF675, ZNF676, ZNF678, ZNF679, ZNF680, ZNF681, ZNF682, ZNF695, ZNF706, ZNF707, ZNF708, ZNF714, ZNF716, ZNF718, ZNF724, ZNF726, ZNF727, ZNF728, ZNF730, ZNF732, ZNF735, ZNF736, ZNF737, ZNF746, ZNF777, ZNF786, ZNF804B, ZNF839, ZNF85, ZNF90, ZNF92, ZNF93, ZNF98, ZNFX1, ZNG1A, ZNG1B, ZNG1E, ZNG1F, ZNHIT6, ZNRF2, ZXDA, ZXDB
